Source: Rummagene, which extracts columns of genes from supplementary tables. Genes are given as human symbols even where the study used another organism, and not in the table's order.

Genes (173): A1CF AADAC ACACA ACADVL ACOT2 ACOX1 ACSF2 ACSL3 ADSL AHNAK AHSA1 AK1 AK4 AKAP12 ALB ANP32B ANXA1 ANXA3 APOB ARG1 ARMC6 ARPC3 ASNS ATP5PB ATXN2 BLVRB CAPG CAPNS1 CAPZA2 CCDC47 CCDC86 CDC73 CDK11A CEMIP2 CEP290 CHCHD2 CLASP2 COPS8 COPZ1 CPOX CPSF1 CTNNA1 CTSC CYP51A1 DCPS DCXR DDX18 DDX47 DIAPH1 DIP2B DKC1 DNAJC13 DOCK7 ECI1 EGFR EHD1 EHD4 EIF3F EIF3M EIF4A2 EPHA2 FAM114A1 FANCI FDFT1 FGB FIP1L1 FKBP11 FLNC FN1 GJA1 GLB1 GLS GPD2 HADHB HEBP2 HMOX1 HSPB1 IARS2 IDH3B IMPDH2 IQGAP1 ISOC1 ITIH2 ITPA JAG1 KHDRBS1 KRT19 LARS1 LRP1 MAP2K1 MAPK1 MMAB MRPS27 MVD MVK NAXE NCKAP1 NEU1 NLE1 NPEPPS NRP1 NSF NSUN2 NUFIP2 OGFR PAFAH1B3 PAWR PCK2 PCMT1 PDHB PDS5A PEG10 PHGDH POFUT1 PPM1B PQBP1 PRPF19 PRPF40A PSAP PTGES3 PTPN23 PUS7 QKI QPRT RAB18 RAB32 RAB3GAP1 RAB5A RBBP7 RCC2 RCN1 RFC1 RHOA RO60 RPL34 RPL35A RPS11 RPS16 RRP1B S100A10 SAR1A SARS2 SART1 SEC24D SEC62 SLC16A1 SNRPD3 SRP68 STOM SUCLA2 SYAP1 TAGLN TCAF1 TF TGM2 TK1 TKFC TMED9 TNPO3 TNS3 TSFM TSN TTLL12 UCHL1 USP10 USP39 USP7 VAMP3 VTA1 VWF WARS1 WFS1 YARS1
Column: oncotarget-08-96171-s016.xls-RATIO-EXP2-Unnamed_3

Genes (20): ABCF1 ALDOC ATP2B1 CTNNB1 ECH1 IQGAP1 KRT1 LRRC59 MVD MYBBP1A PARK7 PCYOX1 PRKDC PSMC4 PSME3 PUS7 RPS10 RRM2 SPATS2L SQSTM1
Column: oncotarget-08-96171.nxml--Symbol
Caption: high reproducibility in proteomic data by reducing the false positive rate to around 7% [**1**]  Summary of ten proteins with the highest magnitude change (up- or downregulated) in Huh7.4 over Huh7.5 cell linePARK7SPATS2LIQGAP1ATP2B1RRM2PCYOX1RPS10ECH1SQSTM1ABCF1ALDOCPRKDCPSME3CTNNB1LRRC59PSMC4MVDKRT1PUS7MYBBP1A

Genes (139): AARSD1 ABCF1 ACBD3 ACSL3 ADSL AGMAT AHNAK AHSA1 AKR1A1 ALDH18A1 ALDOC ANXA3 ANXA7 APOB ARF4 ARG1 ATP2B1 ATP6V1A ATP6V1G1 BKGD BPNT1 CAT CNN3 CRKL CSNK2A1 CTNNB1 CTSC CYCS CYP51A1 DAD1 DAZAP1 DCXR DDT DIS3 DLAT DSTN DYNLRB1 ECH1 EEA1 EFTUD2 EGFR EIF3C EIF4B EIF6 ELAVL1 ERLIN1 ESYT1 FAM114A1 FDPS FLNC FN1 FXR1 GCN1 GLB1 GLG1 GLS GRPEL1 H1-1 HNRNPUL2 HSDL2 HSPB1 HUWE1 IDE IQGAP1 ITGB1 KIF21A KRT1 KRT19 KRT8 KRT9 LACTB2 LARP1 LARS1 LRRC47 LRRC59 LYAR MAP2K1 MAPRE1 MATR3 MCM4 MCM5 MCM7 MVD MYBBP1A MYH14 MYO18A NASP NES NLE1 NQO1 NUP155 PABPN1 PAICS PARK7 PCNP PCYOX1 PDIA6 PEPD PPP6C PRDX2 PRKDC PSMA4 PSMC4 PSMD4 PSME3 PUS7 QPRT RAB18 RBBP4 RFC1 RPL27A RPL35A RPL38 RPS10 RPS21 RRM2 RUVBL2 S100A10 SERPINA1 SF3B2 SLC3A2 SNRPD2 SNRPD3 SOD2 SPATS2L SQSTM1 SRRM2 STMN1 SYAP1 TIMM44 TMED9 TMX2 TOR1AIP1 UCHL1 USP5 UTRN VPS35 YARS1 ZMPSTE24
Column: oncotarget-08-96171-s015.xls-RATIO-EXP1-Unnamed_3

Genes (833): AARS1 AARSD1 ABCE1 ACAA1 ACAA2 ACACA ACADSB ACADVL ACAT1 ACAT2 ACLY ACO1 ACO2 ACOT7 ACOX1 ACSL4 ACTA1 ACTB ACTBL2 ACTN1 ACTN4 ACTR1A ACTR2 ACTR3 ADD1 ADH5 ADRM1 ADSL ADSS2 AFP AGMAT AGPS AGT AHCY AHNAK AHSA1 AIFM1 AIMP2 AIP AK4 AKR1A1 ALB ALDH18A1 ALDH1A1 ALDH2 ALDH7A1 ALDOA ALDOC ALYREF AMPD2 ANP32A ANP32B ANXA2 ANXA4 ANXA5 AP1B1 AP1G1 AP2A1 AP3D1 AP3M1 APEX1 APOE APRT ARCN1 ARF4 ARG1 ARHGAP1 ARHGDIA ARPC1B ARPC3 ARPC4 ATIC ATL3 ATP1A1 ATP2A2 ATP5F1A ATP5F1B ATP6V1A ATP6V1B2 ATP6V1E1 ATXN10 BCAM BCAP31 BLMH BLVRB BPNT1 BSG BTF3 BUB3 C1QBP CACYBP CAD CALD1 CALR CALU CAMK2D CAND1 CANX CAP1 CAPZA1 CAPZB CAT CBR1 CBX3 CCAR2 CCT2 CCT3 CCT4 CCT5 CCT6A CCT7 CDC37 CDC73 CDH17 CDK1 CDV3 CFL1 CGN CHCHD2 CHORDC1 CKAP4 CKB CLIC1 CLINT1 CLTC CMPK1 CNBP CNDP2 CNN2 CNN3 COPA COPB1 COPB2 COPG1 COPS6 COPS8 CORO1B CORO1C CPNE1 CPOX CPSF6 CRYZ CSDE1 CSE1L CSNK2A1 CSRP1 CTNNB1 CTPS1 CTSC CTSD CTTN CYCS DARS1 DBN1 DBNL DCTN1 DCTN2 DCXR DDAH2 DDB1 DDI2 DDOST DDT DDX1 DDX17 DDX19A DDX21 DDX39B DDX3X DDX46 DDX5 DDX6 DECR1 DHCR24 DHCR7 DHX15 DHX9 DLAT DLD DNAJA1 DNAJB11 DNM1L DNM2 DPM1 DPP3 DPYD DPYSL2 DRG1 DSTN DUSP9 DYNC1H1 DYNC1LI1 DYNLRB1 DYNLT1 ECHS1 ECPAS EDF1 EEA1 EEF1A1 EEF1B2 EEF1D EEF1G EEF2 EFTUD2 EIF2S1 EIF2S2 EIF2S3 EIF3A EIF3B EIF3C EIF3D EIF3E EIF3G EIF3H EIF3I EIF3L EIF3M EIF4A1 EIF4B EIF4G1 EIF4G2 EIF5 EIF5A EIF5B EIF6 ELAVL1 ELP1 ENAH ENO1 EPB41L2 EPRS1 ERH ERLIN1 ERP29 ERP44 ESD ESYT1 ETFA ETFB EWSR1 EZR FABP1 FABP5 FADS2 FAM120A FANCI FARSA FARSB FASN FAU FDPS FEN1 FGA FH FIS1 FKBP11 FKBP1A FKBP4 FLNA FLNB FSCN1 FUBP1 FUBP3 FUS G3BP1 G6PD GANAB GAPDH GART GATM GBF1 GCN1 GDI1 GDI2 GFPT1 GIGYF2 GLB1 GLG1 GLO1 GLUD1 GMPS GNB1 GORASP2 GOT1 GOT2 GPI GPKOW GRB2 GRHPR GSN GSPT1 GSR GSS GSTM4 GSTO1 GSTP1 H1-2 HACD3 HADH HADHA HADHB HAT1 HDAC1 HDGF HDLBP HGD HIBADH HINT1 HINT2 HM13 HMGB1 HMGCS1 HNRNPA0 HNRNPA1 HNRNPA2B1 HNRNPA3 HNRNPC HNRNPF HNRNPH1 HNRNPH3 HNRNPK HNRNPL HNRNPM HNRNPR HNRNPU HNRNPUL1 HSD17B10 HSD17B11 HSD17B4 HSDL2 HSP90AA1 HSP90AB1 HSP90B1 HSPA4 HSPA5 HSPA8 HSPA9 HSPB1 HSPD1 HSPE1 HSPH1 HUWE1 HYOU1 IARS1 IARS2 IDE IDH1 IDH2 IDI1 IGF2BP1 IGF2BP3 ILF2 ILF3 IMPDH2 IPO4 IPO5 IPO7 IPO9 IQGAP1 JPT1 KARS1 KHSRP KIF21A KIF5B KPNA2 KPNB1 KRT1 KRT18 KRT8 KRT9 KTN1 LACTB2 LAMC1 LAP3 LARP1 LARS1 LASP1 LDHA LGALS3 LIN28B LMAN1 LRPAP1 LRPPRC LRRC47 LRRC59 LRRFIP1 LSS LTA4H LYAR MAGED2 MAP2K1 MAP4 MAPK1 MAPRE1 MARCKS MARCKSL1 MAT2A MATR3 MCM2 MCM3 MCM4 MCM5 MCM6 MCM7 MDH1 MDH2 ME1 MOGS MOV10 MPST MTHFD1 MTTP MVD MYBBP1A MYDGF MYH10 MYH9 MYL12B MYL6 MYO18A MYO6 NACA NADK2 NANS NAP1L1 NAP1L4 NARS1 NASP NDRG1 NEDD8 NES NHERF1 NIPSNAP1 NIT2 NLE1 NME1-NME2 NONO NOP2 NOP58 NPEPPS NPLOC4 NPM1 NQO1 NSF NSFL1C NSUN2 NUCLEOLIN NUDC NUFIP2 NUP50 NUP93 OAT OGFR OLA1 OSBP OTUB1 P4HA1 P4HA2 P4HB PA2G4 PABPC1 PABPN1 PAFAH1B1 PAICS PAK2 PARP1 PC PCBP1 PCBP2 PCNA PCNP PDAP1 PDCD5 PDCD6IP PDIA3 PDIA4 PDIA6 PDLIM1 PDLIM5 PDXDC1 PEBP1 PEG10 PFKM PFN1 PGAM1 PGD PGK1 PGLS PGM1 PHGDH PKM PLIN2 PLOD2 PLS3 POFUT1 PON2 POR PPA1 PPIA PPIB PPM1G PPP1CA PPP2CA PPP2R1A PPP6R3 PRDX1 PRDX2 PRDX3 PRDX4 PRDX5 PRDX6 PREP PRKCSH PRKDC PRMT1 PRPF19 PRPF8 PRRC2A PSAP PSAT1 PSMA1 PSMA2 PSMA3 PSMA4 PSMA5 PSMA6 PSMA7 PSMB1 PSMB2 PSMB3 PSMB4 PSMB5 PSMB6 PSMB7 PSMC1 PSMC2 PSMC3 PSMC4 PSMC5 PSMC6 PSMD1 PSMD11 PSMD12 PSMD13 PSMD2 PSMD3 PSMD5 PSMD6 PSMD7 PSME1 PSME2 PSME3 PSPH PTBP1 PTGR1 PTMA PTMS PTPA PTPN11 PUF60 PUS7 PYGB PYGL QDPR RAB14 RAB1B RAB2A RAB5A RAB5C RAB7A RAB8A RACK1 RAD23B RAN RANBP1 RANGAP1 RARS1 RBBP4 RBBP7 RBM14 RBM39 RBM4 RDH11 RDX RFC1 RNH1 RNPEP RO60 RPA1 RPAP3 RPL10 RPL10A RPL11 RPL12 RPL13 RPL14 RPL15 RPL17 RPL18 RPL18A RPL19 RPL21 RPL23 RPL23A RPL24 RPL26 RPL27 RPL28 RPL3 RPL30 RPL31 RPL32 RPL35A RPL37A RPL5 RPL6 RPL7 RPL7A RPL8 RPL9 RPLP0 RPLP1 RPLP2 RPN1 RPN2 RPS11 RPS12 RPS13 RPS14 RPS15A RPS16 RPS17 RPS19 RPS2 RPS20 RPS23 RPS24 RPS25 RPS27 RPS27A RPS28 RPS3 RPS3A RPS4X RPS5 RPS6 RPS6KA3 RPS7 RPS8 RPS9 RPSA RRBP1 RRM1 RUVBL1 RUVBL2 S100A11 SAE1 SART3 SBDS SCFD1 SCP2 SDF4 SEC13 SEC22B SEC23A SEC24C SEC31A SEC62 SERBP1 SERPINA1 SERPINB6 SERPINH1 SET SF3A1 SF3A3 SF3B1 SF3B2 SF3B3 SFN SFPQ SGTA SH3BGRL3 SH3GL1 SHMT2 SKP1 SLC25A3 SLC3A2 SMC4 SND1 SNRNP200 SNRNP70 SNRPA SNRPA1 SNRPB SNRPD2 SNRPD3 SNRPE SNRPG SNU13 SNX5 SOD1 SOD2 SORD SPAG9 SPR SPTAN1 SPTBN1 SQSTM1 SRM SRP14 SRP72 SRPRB SRRM2 SRSF1 SRSF3 SRSF6 SRSF7 SSB SSBP1 SSR4 ST13 STAT1 STAU1 STIP1 STMN1 STRAP STRN3 SUB1 SUCLG1 SUGP2 SUMO2 SUPT5H SUPT6H SYNCRIP TAGLN2 TALDO1 TARDBP TARS1 TBC1D5 TBCA TCOF1 TCP1 TES TF TFRC THRAP3 THUMPD3 TIMM44 TJP2 TKFC TKT TLN1 TM9SF4 TMCO1 TMX2 TNPO1 TPD52L2 TPI1 TPM3 TPM4 TPP2 TPR TPT1 TRA2B TRAP1 TRIM28 TSLIG3B TTLL12 TUBA1B TUBA1C TUBB TUBB2A TUBB3 TUBB4A TUBB4B TUBB6 TUFM TWF1 TXLNA TXN TXNDC5 TXNL1 TXNRD1 U2AF2 UBA1 UBA2 UBAP2L UBE2E1 UBE2M UBE2N UBE2O UBE2S UBQLN2 UBR4 UCHL1 UCHL3 UGDH UGGT1 UGP2 UPF1 UROD USO1 USP14 USP5 USP7 VAPA VARS1 VASP VAT1 VCL VCP VIL1 VIM VPS26A VPS35 WDR1 XPO1 XPO5 XRCC5 XRCC6 XRN2 YAP1 YARS1 YBX1 YWHAB YWHAE YWHAG YWHAH YWHAQ YWHAZ ZC3HAV1 ZMPSTE24 ZYX
Column: oncotarget-08-96171-s005.xls-7_5_COMMON_DATA-2000-2015_QIAGEN_All_rights_reserved

Genes (854): AARS1 AARSD1 ABCE1 ABCF1 ACAA1 ACAA2 ACACA ACADSB ACADVL ACAT1 ACAT2 ACBD3 ACIN1 ACLY ACO1 ACO2 ACOT7 ACOX1 ACSL3 ACSL4 ACTA1 ACTB ACTBL2 ACTN1 ACTN4 ACTR1A ACTR2 ACTR3 ADD1 ADH5 ADRM1 ADSL ADSS2 AFP AGPS AHCY AHNAK AIFM1 AIMP2 AIP AKR1A1 AKR7A2 ALB ALDH18A1 ALDH1A1 ALDH2 ALDH3A2 ALDH7A1 ALDOA ALYREF ANP32A ANP32B ANXA2 ANXA3 ANXA4 ANXA5 ANXA7 AP1B1 AP1G1 AP2A1 AP2M1 AP3M1 APEX1 APMAP APOB APOE APRT ARCN1 ARF4 ARHGAP1 ARHGDIA ARPC1B ARPC3 ARPC4 ATIC ATL3 ATP1A1 ATP2A2 ATP2B1 ATP5F1A ATP5F1B ATP6V1B2 ATP6V1G1 ATXN10 ATXN2L BAG6 BAX BCAM BCAP31 BIN1 BKGD BLMH BLVRB BSG BTF3 BUB3 C1QBP CACYBP CAD CALD1 CALR CALU CAMK2D CAND1 CANX CAP1 CAPZA1 CAPZB CBR1 CBX3 CCAR2 CCDC86 CCT2 CCT3 CCT4 CCT5 CCT6A CCT7 CDC37 CDH17 CDK1 CDV3 CEMIP2 CFL1 CHORDC1 CKAP4 CKB CLIC1 CLINT1 CLTC CMPK1 CNDP2 CNN2 CNN3 COPA COPB1 COPB2 COPG1 COPS4 COPS6 COPS8 COPZ1 CORO1B CORO1C COX5A CPNE1 CPSF6 CRKL CRYZ CSDE1 CSE1L CSRP1 CSRP2 CTPS1 CTSD CTTN CUL2 CYCS CYP51A1 DAD1 DARS1 DAZAP1 DBN1 DBNL DCTN1 DCTN2 DDAH2 DDB1 DDOST DDX1 DDX17 DDX19A DDX21 DDX39B DDX3X DDX46 DDX5 DDX6 DHCR24 DHCR7 DHX15 DHX9 DIAPH1 DIS3 DLAT DLD DNAJB11 DPM1 DPP3 DPYSL2 DRG1 DSTN DUSP9 DYNC1H1 DYNC1LI1 DYNLT1 ECH1 ECHS1 ECPAS EDC4 EEA1 EEF1A1 EEF1B2 EEF1D EEF1G EEF2 EGFR EHD4 EIF2S1 EIF2S2 EIF2S3 EIF3A EIF3B EIF3C EIF3D EIF3E EIF3G EIF3H EIF3I EIF3L EIF4A1 EIF4B EIF4E EIF4G1 EIF4G2 EIF5 EIF5A EIF5B EIF6 ELAVL1 ELP1 ENAH ENO1 EPB41L2 EPRS1 ERH ERLIN1 ERP29 ERP44 ESD ESYT1 ETFA ETFB EWSR1 EXOC4 EZR FABP1 FABP5 FAM114A1 FAM120A FARSA FARSB FASN FAU FBL FDPS FEN1 FGA FH FKBP15 FKBP1A FKBP4 FLII FLNA FLNB FLNC FN1 FSCN1 FUBP1 FUBP3 FUS FXR1 G3BP1 G6PD GAMT GANAB GAPDH GART GATM GBF1 GCN1 GDI1 GDI2 GFPT1 GJA1 GLB1 GLO1 GLS GLUD1 GMPS GNB1 GNPDA1 GNS GORASP2 GOT1 GOT2 GPI GPKOW GRHPR GRPEL1 GSDME GSK3B GSN GSR GSS GSTM4 GSTO1 GSTP1 H1-2 H2BC12 HACD3 HADH HADHA HAT1 HDAC1 HDGF HDLBP HEBP2 HGD HIBADH HINT1 HINT2 HM13 HMGB1 HMGCS1 HNRNPA0 HNRNPA1 HNRNPA2B1 HNRNPA3 HNRNPC HNRNPF HNRNPH1 HNRNPH3 HNRNPK HNRNPL HNRNPM HNRNPR HNRNPU HNRNPUL1 HNRNPUL2 HSD17B10 HSD17B11 HSD17B4 HSP90AA1 HSP90AB1 HSP90B1 HSPA4 HSPA5 HSPA8 HSPA9 HSPB1 HSPBP1 HSPD1 HSPE1 HSPH1 HUWE1 HYOU1 IARS1 IARS2 IDE IDH1 IDH2 IDH3A IDI1 IGF2BP1 IGF2BP3 ILF2 ILF3 IMPDH2 IPO4 IPO5 IPO7 IPO9 IQGAP1 IRF2BP2 ITGB1 JPT1 KARS1 KHSRP KIF21A KIF5B KPNA2 KPNB1 KRT18 KRT19 KRT8 KTN1 LACTB2 LAMC1 LAP3 LARP1 LARS1 LASP1 LDHA LGALS3 LIN28B LMAN1 LMAN2 LRPAP1 LRPPRC LRRC47 LRRFIP1 LSS LTA4H MAGED2 MAN2A1 MAP4 MAPK1 MAPRE1 MARCKS MARCKSL1 MAT2A MATR3 MCM2 MCM3 MCM4 MCM5 MCM6 MCM7 MDH1 MDH2 ME1 MOV10 MPST MTHFD1 MTHFD1L MTTP MYH10 MYH14 MYH9 MYL12B MYL6 NAA50 NACA NADK2 NAGK NANS NAP1L1 NARS1 NASP NDRG1 NDUFV2 NEDD8 NELFA NES NHERF1 NIPSNAP1 NIT2 NLN NME1-NME2 NONO NOP2 NOP58 NPLOC4 NPM1 NQO1 NSFL1C NSUN2 NUCLEOLIN NUDC NUFIP2 NUP155 NUP214 NUP93 OAT OLA1 OSBP OTUB1 P4HA1 P4HA2 P4HB PA2G4 PABPC1 PAFAH1B1 PAICS PAK2 PARK7 PARP1 PC PCBP1 PCBP2 PCNA PCNP PCYOX1 PCYT1A PCYT2 PDCD5 PDCD6IP PDIA3 PDIA4 PDIA6 PDLIM1 PDLIM5 PDXDC1 PEBP1 PEG10 PELO PEPD PFKM PFN1 PGAM1 PGD PGK1 PGLS PGM1 PGM2 PGM3 PHGDH PKM PLAA PLIN2 PLS3 POFUT1 POLR2A PON2 PPA1 PPIA PPIB PPM1G PPP1CA PPP2CA PPP2R1A PPP6C PPP6R3 PQBP1 PRDM15 PRDX1 PRDX2 PRDX4 PRDX5 PRDX6 PREP PRKCSH PRKDC PRMT1 PRPF19 PRPF8 PSAT1 PSMA1 PSMA2 PSMA3 PSMA4 PSMA5 PSMA6 PSMA7 PSMB1 PSMB2 PSMB3 PSMB4 PSMB5 PSMB6 PSMB7 PSMC1 PSMC2 PSMC3 PSMC5 PSMC6 PSMD1 PSMD11 PSMD12 PSMD13 PSMD2 PSMD3 PSMD4 PSMD5 PSMD6 PSMD7 PSME1 PSPH PTBP1 PTGR1 PTMA PTMS PTPA PTPN11 PUF60 PYGB PYGL QDPR QPRT RAB14 RAB18 RAB1B RAB2A RAB5C RAB7A RAB8A RACK1 RAD23B RAN RANBP1 RANGAP1 RARS1 RBBP4 RBBP7 RBM14 RBM39 RBM4 RBMX RCN1 RDH11 RDX RNH1 RNPEP RPA1 RPAP3 RPL10 RPL10A RPL11 RPL12 RPL13 RPL14 RPL15 RPL17 RPL18 RPL18A RPL19 RPL21 RPL23 RPL23A RPL24 RPL26 RPL27 RPL27A RPL28 RPL3 RPL30 RPL31 RPL32 RPL35A RPL37A RPL5 RPL6 RPL7 RPL7A RPL8 RPL9 RPLP0 RPLP1 RPLP2 RPN1 RPN2 RPS10 RPS11 RPS12 RPS13 RPS14 RPS15 RPS15A RPS17 RPS19 RPS2 RPS20 RPS21 RPS24 RPS25 RPS27 RPS27A RPS28 RPS3 RPS3A RPS4X RPS5 RPS6 RPS6KA3 RPS7 RPS8 RPS9 RPSA RRBP1 RRM2 RTCB RUVBL1 S100A10 S100A11 SAE1 SARS2 SART3 SCCPDH SCFD1 SCP2 SDF4 SEC13 SEC22B SEC23A SEC24C SEC31A SEC62 SEPHS1 SERBP1 SERPINA1 SERPINB1 SERPINH1 SET SF1 SF3A1 SF3A3 SF3B1 SF3B2 SF3B3 SFN SFPQ SGTA SH3GL1 SHMT2 SKP1 SLC25A3 SLIRP SMC3 SMC4 SMS SND1 SNRNP70 SNRPA SNRPA1 SNRPD2 SNRPE SNRPG SNU13 SNX5 SOD2 SORD SPAG9 SPATS2 SPATS2L SPR SPTAN1 SPTBN1 SQSTM1 SRM SRP14 SRP68 SRP72 SRPRB SRRT SRSF1 SRSF3 SRSF6 SRSF7 SSB SSBP1 SSR4 ST13 STAT1 STAU1 STIP1 STMN1 STOM STRAP STRN3 STT3A STX4 SUGT1 SUMO2 SUPT5H SUPT6H SYAP1 SYNCRIP TAGLN TAGLN2 TALDO1 TARDBP TARS1 TBC1D5 TBCA TCAF1 TCOF1 TCP1 TES TF TFRC TJP2 TKT TLN1 TM9SF4 TMCO1 TMED9 TNPO1 TOR1AIP1 TPD52L2 TPI1 TPM3 TPM4 TPP2 TPR TPT1 TRA2B TRAP1 TRIM28 TSLIG3B TTLL12 TUBA1B TUBA1C TUBB TUBB2A TUBB3 TUBB4A TUBB4B TUBB6 TUFM TWF1 TXLNA TXN TXNDC5 TXNL1 TXNRD1 UBA1 UBA2 UBAP2L UBE2M UBE2N UBE2S UBQLN2 UCHL1 UCHL3 UGDH UGGT1 UGP2 UNC45A UPF1 UROD USO1 USP14 USP5 UTRN VAMP3 VAPA VARS1 VASP VAT1 VCL VCP VIL1 VIM VPS26A VPS35 WDR1 XPO1 XPO5 XPOT XRCC5 XRCC6 XRN2 YAP1 YBX1 YWHAB YWHAE YWHAG YWHAH YWHAQ YWHAZ ZC3HAV1 ZC3HAV1L ZYX
Column: oncotarget-08-96171-s004.xls-7_4_COMMON_PROTEINS-2000-2015_QIAGEN_All_rights_reserved
Caption: The datasets generated from the duplicate runs (860 and 839 proteins) are listed in **Supplementary excel sheet file 2**

Paper: PMC5707090
